Paper: PMC10011543 (part 2 of 3)
Gene lists read by software from the paper's tables and supplementary files (Rummagene). Names were converted to human gene symbols, whatever the organism studied; row order is not kept.

Column: 41419_2023_5707_MOESM4_ESM.xlsx-genes_with_unique_SNP-F5-Thygro-r__CIC-2n_h-r
Caption: were shared by one or both CIC derivatives and parental cells (Fig. 7A, Supporting **Table**)  supportting table
Genes (455): ABCA4, ABCA7, ABCA8, ABCC8, ACOX3, ADAM11, ADAMTSL4, ADAR, ADCY1, ADCY5, ADD2, AGBL4, AGRN, AHNAK2, AKR1B10, AKR1C1, ALDH3B2, ALPL, ALPP, AMER3, ANKRD35, ANKRD36C, ANO1, AP2A2, AP5Z1, ARAP1, ARHGAP27, ARHGAP33, ARHGEF10L, ARL6IP6, ARSG, ASTN1, ATAD3A, ATG4B, ATP1A3, B3GNT8, BATF2, BTBD17, C14orf180, C17orf58, C1orf94, C3orf70, C6orf136, CABP4, CAPZB, CARS1, CASKIN2, CASP14, CBFA2T3, CBX2, CCDC88B, CCHCR1, CCR7, CDH15, CDHR5, CFAP46, CFAP97, CGB7, CIROZ, CLCNKB, CLEC11A, CMA1, COL22A1, COL26A1, COL2A1, COL4A2, COL5A1, COX5B, COX6A2, CR1, CSPG4, CTAGE6, CUX1, CYP11B2, CYP2W1, CYP4F11, DAGLB, DCAF6, DCHS2, DCPS, DDX51, DHCR7, DISP3, DMXL2, DNAAF5, DNAH17, DNAI2, DNHD1, DPYSL4, DTYMK, DYNC1H1, DYNLT4, EFCAB11, EFCC1, EGR3, EIF2B3, EIF4EBP1, ELMOD1, ENTPD8, EPN3, ESPN, ESRRB, EXD3, FAAP100, FAM184B, FANK1, FASN, FAT3, FCN1, FCN2, FER1L5, FKBP9, FN1, FN3K, FOXL2NB, FRG1, FRG2C, FSCN2, GAA, GARIN6, GATA5, GCM2, GFOD1, GH1, GJB4, GLI2, GNA11, GOLGA8B, GOLGA8M, GPC1, GPR25, GPSM1, GRID2IP, GRN, GSDMD, GSR, GYPC, HADH, HAL, HEBP2, HID1, HLA-A, HLA-B, HLA-C, HLA-DQB2, HLA-DRB1, HLA-F, HMCN2, HOOK1, HOXC9, HR, HS3ST4, HYDIN, ICAM5, IDUA, IFI6, IGLON5, IGSF3, IL17REL, IMP4, IPO5, IRS2, ITPR3, JUP, KCNAB2, KCND2, KCNH2, KCNJ12, KCP, KCTD17, KIF17, KIF19, KIR2DL4, KLHL38, KRABD3, KRT23, KRT24, KRT81, KRTAP4-6, L1CAM, LACTBL1, LAMA4, LAMC3, LDLRAD1, LDLRAD2, LIG1, LILRB1, LILRB3, LILRB5, LOC102724197, LRATD1, LRP1, LRP3, LRPAP1, LRRC56, LRRC75A, LRRFIP2, LY6D, LYRM4, LYZL1, MAB21L4, MAP2K3, MAP3K5, MAP9, MARVELD3, MDGA2, MEGF6, MESP2, METTL24, METTL25B, MICB, MMEL1, MMP14, MMP16, MOGAT1, MORN1, MRC2, MROH5, MSRA, MTCL2, MTG1, MTHFSD, MUC12, MUC16, MUC17, MUC19, MUC2, MUC4, MUC6, MYBPC2, MYO15B, MYO1C, NANS, NAV2, NAXE, NBPF1, NCOR2, NFASC, NHLH1, NHLRC1, NINJ2, NKAIN4, NKD2, NKIRAS2, NOS3, NOTCH4, NUB1, OBSCN, OLIG2, ONECUT1, OR2T3, OR2T33, OR4X1, OR52L1, OR52R1, ORM2, OSBPL7, OTUD1, P4HB, PACC1, PACSIN3, PADI1, PADI2, PADI4, PATJ, PAX5, PCDH15, PCDHB15, PCDHB6, PCNX3, PDE4DIP, PDE6B, PDE9A, PEDS1, PGAP6, PGBD5, PHRF1, PIAS3, PIGG, PIK3C2B, PIM3, PITPNM2, PJA2, PLA2G4E, PLCB2, PLCH2, PLEKHM1, PLGLB2, PLOD1, PLXNA3, PLXNC1, PLXND1, PNPLA7, PODN, POLR2B, POM121L12, POTEF, POU4F2, PPIA, PPP1R13B, PPP1R3G, PPP6R1, PPT1, PRB2, PRMT7, PRODH, PRSS1, PSME3, PTCH2, PTGER3, PTPRJ, PUSL1, PWP2, QRICH2, QTGAL, RAB11FIP4, RAB17, RABAC1, RABGGTB, RADIL, RASGEF1C, RBFOX1, RGCC, RNF126, RNF207, RNF213, RNF224, RNF39, ROBO2, ROBO4, RPF1, RPL12, RPL7A, RPS11, RPS5, RPSA2, S100A3, SART1, SATB1, SCNN1D, SDCBP2, SDHB, SDK2, SELENOH, SEMA5A, SEMA6C, SERINC2, SETD1B, SFSWAP, SGSH, SH3RF3, SH3TC1, SIGIRR, SLC10A5, SLC12A3, SLC19A1, SLC22A12, SLC22A16, SLC22A17, SLC25A10, SLC25A29, SLC25A39, SLC38A8, SLC3A2, SLC44A3, SLC66A1, SLC6A18, SLC8A2, SLC8B1, SLC9B1, SMARCD2, SMPD3, SNAI3, SNRNP25, SNRPA, SNX15, SOD1, SOX3, SOX7, SPAG16, SPATA7, SPON2, STKLD1, STX6, TACC3, TARBP2, TCIRG1, TEKTIP1, TEPSIN, TFAM, TGFB1, TGFBR3, TGM2, TH, TLE3, TM2D3, TMC8, TMED2, TMED5, TMED9, TMEM101, TMEM150A, TMEM184A, TMEM220, TMEM259, TMEM82, TMPRSS9, TNNT1, TNRC18, TNXB, TOB2, TOR4A, TPBG, TRIM21, TRIM25, TRIM7, TRIP10, TRMT44, TRPM5, TSEN54, TSPAN32, TTLL2, TTLL6, UBAP1L, UNC13D, UNK, UNKL, URB1, URI1, USB1, VAV2, VGLL4, VPS26B, VSX1, VWA7, WBP2, WDR86, WDR90, WDR97, WHRN, WNK2, WNT9A, YY1AP1, ZC3H3, ZDHHC14, ZFHX3, ZFPM1, ZG16B, ZNF275, ZNF586, ZNF628, ZNF8, ZP4, ZSCAN18, ZXDC

Column: 41419_2023_5707_MOESM4_ESM.xlsx-genes_with_unique_SNP-F5-Thygro-r__CIC-1n_h-r
Caption: were shared by one or both CIC derivatives and parental cells (Fig. 7A, Supporting **Table**)  supportting table
Genes (442): AADACL3, ABCA4, ABCA7, ABCC4, ABCG4, ABCG8, ACAD8, ACAP3, ADAMTS1, ADAMTSL4, ADGRB2, ADGRL3, ADRB2, AGBL1, AGBL2, AGRN, AHNAK2, AIPL1, AK8, AKR7A3, ALKBH8, ALPG, ALPL, AMN, ANGPTL7, ANKRD20A1, ANKRD36C, AP1B1, AP2A2, API5, AQP7, ARHGAP23, ARHGEF10L, ARHGEF18, ARID3A, ARMC12, ASPG, ASTN2, ATAD3A, ATG2A, ATG9B, ATOH8, ATOX1, ATP4B, ATP6V1B1, ATPAF1, ATXN3, AXDND1, AZU1, BAG6, BCR, BEGAIN, BICRA, BPHL, BPIFB1, C1orf167, C1orf174, C1orf94, C2, C20orf204, C8orf82, CACNA2D4, CAMTA1, CARNS1, CASP9, CASZ1, CAVIN2, CBFA2T3, CCDC144A, CCDC74B, CCDC88C, CD2AP, CD81, CDC27, CDC37L1, CDHR1, CDK7, CDPF1, CDRT15, CELF3, CEP170B, CEP89, CERS4, CHD4, CHD5, CHRNA7, CIMIP2C, CLCNKB, COL12A1, COL18A1, COL4A2, COL5A1, COL6A1, COL9A2, COX7A1, CPNE7, CPSF1, CPT1A, CPZ, CRACR2B, CRAMP1, CRB2, CRIM1, CRISPLD2, CSMD2, CSPG4, CTDSP2, CTPS1, CTSF, CUL9, CYP2R1, DAB2IP, DAP, DBH, DCHS1, DCK, DCST2, DDX11, DDX25, DDX46, DEAF1, DFFB, DHRS13, DHRS4, DIS3L2, DISP3, DKK3, DNAH17, DNAI2, DNPEP, DOK7, DPP3, DUSP22, ELOA2, EMC1, EPHA10, EPHB1, ERVW-1, EVA1C, EVPL, EXOC3, EXOC4, EXOC7, EYA2, FAM120A, FAM184B, FAM234A, FARP1, FAT3, FBLN7, FBRSL1, FCER2, FCN2, FERMT2, FGD2, FHAD1, FLT3LG, FN1, FPGS, FRG2B, FRG2C, FRMD1, FSCN2, GAST, GATA5, GATB, GBP1, GOLGA6A, GPR45, GSPT1, GTF3C5, GYPE, H2BC12L, HAP1, HAUS6, HDAC4, HEG1, HIVEP3, HLA-A, HLA-C, HLA-DQB1, HLA-DRB1, HLA-DRB5, HTR6, HTRA1, IER3, IFITM10, IFITM3, IGFBP4, IGSF22, IL18BP, IL27, INCENP, IQSEC3, ITFG2, ITGA9, ITGAV, ITPR3, KCNAB2, KCNIP1, KCNT1, KGD4, KHNYN, KIAA1217, KIAA1549, KIF25, KIFC3, KIRREL3, KLHDC7A, KLK10, KRI1, KRT36, KRT84, KRT85, KRT9, KRTAP4-4, LAMA5, LCN15, LILRA6, LMNA, LRRFIP2, LTBR, LY6E, LYZL1, MAB21L4, MACF1, MACROD1, MAN1A1, MAN1B1, MAN1C1, MAPK14, MAPT, MARCO, MARVELD3, MEGF11, MMEL1, MMP17, MMP25, MORN1, MPP4, MRGPRF, MRGPRX4, MRPL2, MRPL23, MTFR1L, MUC17, MUC2, MUC3A, MUC5AC, MUC5B, MXRA7, MYCBPAP, MYH1, MYO15B, MYO1G, MYO7A, MYOM3, NAV2, NAXE, NCOR2, NEU4, NINL, NKAIN3, NKX2-2, NOC2L, NPHP4, NPSR1, NRP2, NSMF, NTAN1, NVL, OBSCN, OR2T8, OR51G2, OTUD7A, P4HB, PABPC3, PACSIN1, PADI6, PANK4, PCSK9, PDE2A, PDE5A, PDGFRB, PGM1, PGM2L1, PIGQ, PIK3CD, PIM3, PKDCC, PKN3, PLA2G2A, PLCH2, PLOD1, PML, POLR2E, POLRMT, PPAT, PPIE, PPME1, PRAMEF2, PRAMEF4, PROSER2, PROSER3, PRPH, PRX, PSD3, PSPH, PTBP3, PTGS1, PTK7, PTMA, PTP4A3, PTPRU, PXDN, RAB3IL1, RALGDS, RASEF, RAX2, RBFOX3, RBM19, RCOR2, RDH13, RELB, RELT, REPIN1, RGL3, RGPD1, RIMBP2, RIPK4, RNF126, RNF213, RNF39, ROBO4, RPL18, RPRML, RPS6KA1, RPTOR, RRP1, RRP8, SASH1, SCAF1, SDK1, SEPTIN9, SETD6, SETX, SH3BP1, SH3KBP1, SIK1, SLC1A1, SLC1A2, SLC22A4, SLC22A6, SLC26A8, SLC2A10, SLC45A1, SLC51B, SLC66A1, SLC6A6, SMUG1, SNAI3, SNED1, SOWAHC, SOX21, SPACA3, SPAG9, SPATS1, SPATS2L, SPINK2, SPPL2B, SPTBN5, SQSTM1, SRCIN1, SRSF4, STK32C, STKLD1, SUPT6H, SV2B, TERF1, TG, TH, THEM5, TICAM1, TMA16, TMC6, TMCO4, TMEM181, TMEM216, TMEM221, TMEM237, TMEM41B, TMEM61, TMEM80, TMEM92, TMPRSS4, TNFRSF25, TNS1, TNS4, TNXB, TOR4A, TPTE2, TRAF3IP2, TRAP1, TRAPPC9, TRH, TRIB3, TRIM22, TRIM62, TRIM63, TRMU, TTYH2, TXLNB, TXLNG, UAP1L1, UBR3, UCP3, ULK3, UNC5B, UNC5CL, UNC80, UROC1, USH1C, VWA5B1, WDFY4, WDR38, WDTC1, WRAP73, WRNIP1, XRCC5, ZC3H18, ZFAT, ZFYVE19, ZNF12, ZNF282, ZNF285, ZNF479, ZNF575, ZNF98, ZP1, ZSWIM2, ZXDA, ZXDB

Column: 41419_2023_5707_MOESM4_ESM.xlsx-genes_with_unique_SNP-F5-Pneo-r__CIC-1n_h-r__CIC-2n_h-r
Caption: were shared by one or both CIC derivatives and parental cells (Fig. 7A, Supporting **Table**)  supportting table
Genes (864): ABCA12, ABCA7, ABCC12, ABHD16B, ABI3BP, ABLIM1, ABO, ACADVL, ACAN, ACSBG1, ACSF2, ACTL10, ACTMAP, ADAM12, ADAM19, ADAM21, ADAM33, ADAMTS10, ADAMTS15, ADAMTS17, ADAMTS18, ADAP1, ADCY3, ADCY6, ADGRD2, ADGRF3, ADIPOR2, AFAP1, AFG2B, AGBL4, AGPAT3, AIRE, AKT1S1, AKT2, ALDH16A1, ALDH1A3, ALDH1L1, ALKBH3, ALPL, ANHX, ANK1, ANKRD11, ANKRD24, ANKRD30B, ANKRD36, ANKRD36C, ANKS1B, ANO1, ANO3, ANTXRL, ANXA11, ANXA6, AOC1, AP2M1, AP5Z1, APH1B, APOE, APOOL, ARC, ARFGAP3, ARFRP1, ARHGAP33, ARHGEF1, ARSA, ASB16, ASIC4, ATG13, ATG2A, ATP10A, ATP1A2, ATP1A3, ATP2A3, ATP5MF-PTCD1, ATP8B3, AURKC, AVPR2, BCAR3, BEST2, BICRA, BIN1, BMP8A, BNIP2, BRAT1, BRSK1, BTNL2, BTNL9, C11orf24, C11orf96, C16orf54, C1orf167, C2orf80, C4orf50, CA6, CABCOCO1, CABLES1, CACNA1D, CACNA1H, CACNA2D2, CALR3, CAMKK1, CAMTA1, CAND2, CAPN10, CAPN15, CARD10, CARS1, CATSPERG, CCBE1, CCDC149, CCDC154, CCDC167, CCDC33, CCDC57, CCDC61, CCDC63, CCDC92, CCL25, CCM2, CCND1, CD320, CD4, CD44, CD47, CD8A, CDAN1, CDHR1, CDHR5, CDK11A, CDK11B, CDK18, CEACAM4, CELF3, CELSR1, CEP170B, CEP192, CFAP410, CFAP65, CGAS, CGB7, CGNL1, CHADL, CHRDL2, CHRNA3, CHRNA4, CHRNA9, CHST13, CIITA, CIMAP1B, CLASRP, CLCNKA, CLEC16A, CNGA3, CNTN2, COBL, COG1, COL16A1, COL20A1, COL22A1, COL4A1, COL4A2, COL9A3, COLEC11, COMMD3, CPA1, CPXM1, CRCT1, CREB3L2, CREG1, CRELD2, CROCC, CSF3, CSMD2, CSNK1E, CTSH, CYP11A1, CYP46A1, CYP4F3, DAPK2, DBH, DBI, DCDC1, DCP1B, DDX27, DEF6, DENND1A, DENND2D, DEPTOR, DES, DGCR6, DHDH, DHX34, DIS3, DLG5, DLGAP4, DMAC2, DMKN, DMRT2, DNHD1, DPP7, DRC4, DSC3, DVL1, DYSF, E2F2, EBI3, ECE1, EDAR, EEIG2, EFCAB8, EGLN3, EHBP1L1, EIF3M, EIF4G2, ELF3, ELP4, EML5, ENG, ENTREP2, EPHA1, EPHA10, EPHB2, EPHB4, EPN3, EPPK1, EPS8L2, ERN1, ESPNL, ESRP1, ETNK1, EVC, EVC2, EXD3, F10, F2RL3, FAHD2B, FAM114A1, FAM120C, FAM135B, FAM149A, FAM20A, FAM241B, FAM53A, FAM90A1, FARP1, FBRSL1, FBXO17, FCGBP, FCN1, FDXR, FES, FEZ1, FGFBP2, FHIP1B, FLG, FLT4, FMNL1, FOXN1, FOXRED2, FREM1, FREM2, FTCD, FTSJ3, FUS, FUZ, FXYD3, FZD8, GAA, GABRR2, GALNT15, GALNT18, GALNT2, GALNT9, GALT, GAREM2, GATA5, GBA3, GCAT, GDPD5, GEN1, GFPT1, GFRA1, GGT1, GGTLC2, GHRHR, GLB1L, GLG1, GLYR1, GNG7, GOLGA6A, GOT2, GP5, GP6, GPBP1, GPER1, GPLD1, GPR26, GPR42, GPRIN2, GPX3, GRIN2C, GRIP2, GRK2, GRK5, GRWD1, GSDMD, GTPBP3, GUCA1A, GUCD1, GYS1, H1-8, HAPLN3, HAUS6, HBD, HEATR6, HELZ, HELZ2, HERC2, HIF3A, HIP1R, HLA-C, HLA-DQB1, HLA-DRB1, HLA-G, HLX, HMCN2, HOXB6, HPS5, HSPBP1, HSPG2, HYDIN, ICOSLG, IFFO2, IFITM2, IKBKB, IL17RA, INMT, INPP1, INPP5D, INSL3, INTS1, IQGAP2, IRS1, ISOC1, ITIH5, IVD, JAG2, JAKMIP3, JPH2, KALRN, KCNJ12, KCNMB3, KCNT1, KCP, KCTD10, KCTD7, KDM3B, KDM4B, KIAA1549L, KIF21B, KIF5C, KIF7, KIFC2, KIFC3, KIR2DS4, KIRREL3, KISS1R, KLK1, KLK10, KLRC1, KRT77, KRTAP10-9, KRTAP4-11, KRTDAP, KSR1, LAIR1, LAMA1, LAMA5, LAMB3, LAMC3, LASP1, LDLRAD2, LDLRAP1, LENG8, LENG9, LGI4, LIAT1, LIG1, LILRA3, LILRA6, LILRB1, LILRB3, LILRB5, LMF1, LMNA, LMO2, LMX1B, LRP5, LRR1, LRRC27, LRRC73, LRWD1, LUC7L2, LYZL2, LZTS2, MAG, MAGEL2, MAGI2, MALL, MAP2K3, MAT1A, MATN4, MBOAT4, MBTPS1, MCAM, MCF2L, MDH2, MED12L, MED15, MED6, MEF2D, MEGF6, MEGF8, MEIS3, MELTF, MESD, METTL22, MGMT, MIA, MICAL2, MICALL2, MIMS2, MINDY1, MIPEP, MKNK2, MLXIP, MMD2, MME, MMRN1, MPHOSPH10, MROH1, MROH2A, MROH5, MROH6, MROH7, MROH8, MST1, MTCL1, MTSS1, MUC16, MUC17, MUC19, MUC2, MUC21, MUC3A, MUC4, MUC5B, MUC6, MVB12B, MYH10, MYH13, MYH14, MYH9, MYLK4, MYO15B, MYOM2, NADSYN1, NAT16, NBPF1, NBPF10, NBPF12, NCBP1, NCF1, NCR3, NDRG1, NDST1, NELL1, NEU4, NFASC, NHSL3, NKAIN2, NKD1, NLRP7, NOTCH4, NPFFR1, NPRL3, NRIP2, NSL1, NTMT2, NTNG2, NUDT22, NUP42, NUP98, OAS2, OBSCN, OC90, ODAD1, OLFML1, OLFML2B, OPHN1, OPLAH, OPRM1, OR1S1, OR2W3, OR4M2, OR51B4, OR51B6, OR51E1, OR51F1, OR51G1, OR52B6, OR52J3, OR52L1, OR52N2, OR6B3, OR8U1, ORAI2, OSBPL5, OSCAR, OTUB1, OTX1, P3H4, PADI1, PADI2, PALD1, PCDHB14, PCDHB2, PCDHGA2, PCK1, PCNT, PCNX1, PCSK9, PDE4DIP, PDGFA, PDIA6, PENK, PHF21B, PHLPP2, PHOX2B, PHRF1, PIEZO1, PIGQ, PIP5K1C, PITPNM3, PKN3, PKP3, PLA2G2A, PLA2G4C, PLA2G4D, PLA2G4E, PLA2G4F, PLAAT4, PLAC1, PLB1, PLCB3, PLCD1, PLCH2, PLEC, PLEKHA6, PLEKHG2, PLEKHG4B, PLEKHM1, PLIN4, PLK2, PLPP1, PLXNA2, PMPCB, PNPLA1, POLD2, POLE, POLI, POLR2B, POLR2J3, POLR2L, POLRMT, POM121L12, POR, POTEG, PPFIA3, PPFIBP1, PPP2R2C, PPP2R3B, PPP4R2, PRADC1, PRDM11, PRDM15, PRMT1, PRMT2IP, PRMT8, PRODH, PRPF19, PRR5-ARHGAP8, PRRG2, PRRT4, PRSS1, PRSS3, PRSS33, PRSS56, PSAPL1, PSCA, PSMB4, PSORS1C1, PSPC1, PSPH, PTBP1, PTCH1, PTGDR, PTGDS, PTK2B, PTK6, PTOV1, PTPA, PTPRF, PTPRH, PTPRS, PTX4, PWP2, PXDNL, PYROXD2, QPCTL, QRICH2, R3HDML, RAB17, RABGEF1, RADIL, RAE1, RAPGEF3, RASAL3, RASGRF1, RBFOX3, RBM19, RBM42, RBPMS2, RCN1, RDH13, REG3A, RFC1, RFNG, RGS19, RGS3, RHBDF1, RHBG, RHPN1, RIMS3, RIPOR3, RNF212, RNPEP, ROBO4, RP1L1, RPS28, RPSA, RSPH10B2, RUFY4, RYR1, SARS2, SART3, SAT2, SCAF1, SCRIB, SDC1, SDHA, SDHAF1, SDK1, SDK2, SEC22B, SEL1L3, SEMA6A, SEPTIN9, SERINC5, SERPING1, SERTAD3, SFTPD, SGK2, SH2D5, SH3BP4, SH3PXD2A, SHROOM2, SIGIRR, SIPA1L3, SIRT6, SLC12A8, SLC1A3, SLC1A7, SLC22A16, SLC22A23, SLC25A25, SLC25A5, SLC26A1, SLC26A11, SLC30A3, SLC37A1, SLC38A4, SLC39A14, SLC39A4, SLC44A4, SLC45A3, SLC45A4, SLC46A2, SLC4A8, SLC50A1, SLC6A7, SLC8A2, SLC9A8, SLCO2A1, SLK, SMPD4, SNAPC4, SOX7, SPANXD, SPATA2, SPATA20, SPATA21, SPATC1, SPPL2B, SPSB3, SPTBN4, SPTBN5, SRCIN1, SRGAP3, SSTR2, ST3GAL1, STAB2, STAC2, STAT6, STIM1, STRA6, SVIL, SYK, SYNM, TAB1, TBC1D1, TBC1D2, TBC1D22A, TCEA2, TCF19, TEDDM1, TEKT4, TEKTL1, TEX35, TFG, TG, TGM2, TGS1, THBS3, THEM6, TIMELESS, TIMP2, TLE6, TLN2, TM9SF4, TMC2, TMCC2, TMEM120B, TMEM121B, TMEM164, TMEM175, TMEM176A, TMEM184A, TMEM210, TMEM270, TMEM41B, TMEM44, TMEM74, TMEM86A, TMPRSS13, TNFRSF13B, TNK2, TNNC2, TNR, TNRC18, TNS1, TNS2, TOP1MT, TOR4A, TPO, TPRX2, TPSB2, TPSG1, TPTE2, TRAF2, TRAPPC10, TRAPPC12, TRAPPC9, TRIM17, TRIM54, TRIM64C, TRMU, TRPM4, TSC2, TSEN54, TSHR, TSKU, TSLIG3C, TSNARE1, TSPAN18, TSPAN4, TTBK1, TTC17, TTLL3, TTYH2, TUB, TUBB8, TULP4, TYROBP, U2AF2, ULBP2, ULK3, UNC5B, URGCP-MRPS24, USP43, USP47, VCX3B, VENTX, VN1R4, VRK3, VSIG8, VWF, WDR1, WDR46, WDR97, WFDC1, WIPI2, WNK2, WNT5B, WTIP, XCL2, XKR8, YIF1B, YTHDF1, ZAN, ZBBX, ZBP1, ZBTB17, ZBTB48, ZC3H12C, ZC3H13, ZC3H3, ZC3H4, ZDHHC21, ZDHHC7, ZFP36L2, ZFP41, ZFR2, ZFTRAF1, ZMIZ1, ZMYM4, ZNF100, ZNF138, ZNF208, ZNF268, ZNF335, ZNF444, ZNF467, ZNF512B, ZNF524, ZNF598, ZNF627, ZNF628, ZNF687, ZNF717, ZNF732, ZNF775, ZNF93, ZP1, ZSWIM1

Column: 41419_2023_5707_MOESM4_ESM.xlsx-genes_with_unique_SNP-F5-Pneo-r__CIC-1n_h-r
Caption: were shared by one or both CIC derivatives and parental cells (Fig. 7A, Supporting **Table**)  supportting table
Genes (351): AADACL3, ABCB1, ABCF1, ABTB2, ACOT4, ACTA1, ACVRL1, ADAMTSL4, ADAP1, ADCK5, ADGRE2, ADSS1, AFG2B, AGRN, AHNAK2, AHRR, ALDH3B2, ANK1, ANKRD36C, ANXA2, AP5Z1, APLNR, ARAP1, ARFGEF3, ARHGEF16, ASIC2, ASPDH, ASTN2, ATAD3A, ATP13A1, ATP8B4, ATRNL1, ATXN2L, AUTS2, AXL, BAIAP2L2, BBOX1, BCL2L11, BICRA, BTNL2, C14orf39, C1orf167, C3orf38, CAD, CAMK2B, CAPN14, CARD10, CAT, CATSPER4, CCDC144A, CCDC24, CCDC40, CD151, CD4, CD48, CD81, CDC20B, CDHR5, CDK11A, CDR2L, CFAP90, CGB5, CGB7, CHCHD3, CHRFAM7A, CKAP5, COL22A1, COL27A1, COL4A2, COLEC11, CORO2B, COX4I1, CPN2, CPSF6, CPZ, CRACR2B, CRB2, CTBP2, CTSE, CYB5R5, CYP1B1, CYP4V2, DCDC1, DCHS1, DENND2A, DENND2B, DENND3, DIP2B, DNAAF5, DNAJC13, DNM1L, DOK3, DUSP8, DYNC2LI1, ECE1, EFEMP2, EFNB2, EIF4EBP3, ENDOV, EPHB4, EPN3, ESPN, ESPNL, EXD3, EYA1, FANCA, FARSB, FBXL6, FBXW10, FCGBP, FRG1, FRG2C, FRMD4B, FXYD3, GAK, GALNT14, GATA4, GOLGA8S, GPC1, GPHRB, GPR179, GRAMD1A, GRXCR2, GSDMD, GUCY2D, GYPA, HAGHL, HLA-C, HLA-DRB1, HLA-DRB5, HRC, IGF2, INS, INSRR, INTS1, IPMK, IPO7, IQGAP2, IQSEC3, IREB2, IRF7, IRF8, IRGQ, IRX3, JAKMIP2, JMJD4, JPH2, KALRN, KCNJ12, KCTD7, KIAA1755, KRTAP10-6, KRTCAP3, LAT2, LDB3, LDHAL6B, LDLRAD2, LGR4, LILRB3, LMTK1, LRP4, LRRC31, LRRC37A2, MAN2B1, MAP2K3, MAPK15, MBP, MEIS2, METTL15, MFSD12, MGAT5B, MICAL2, MIF4GD, MOB1A, MORN1, MRM1, MROH5, MTCH1, MUC12, MUC2, MUC3A, MUC4, MUC5B, MUC6, MYH11, MYH9, MYL5, MYO1C, MYO7A, MYOM3, MZF1, NADSYN1, NANOS2, NAP1L4, NBEAL2, NCLN, NDUFB7, NECTIN1, NOTO, NPIPA1, NPM2, NR1I3, NRL, NRXN1, NTN1, OAS3, OBP2A, OGDHL, OR2T8, OR51F1, OR52E4, OTOL1, P2RY8, PCCA, PCDHA5, PCNT, PCSK2, PERM1, PHACTR3, PHF2, PIDD1, PIEZO1, PIGA, PIK3C3, PISD, PLCB2, PLEC, PLEKHA7, PLOD1, PLXNA2, PMPCA, PNPLA2, POLR2B, POLRMT, PPFIBP2, PPP2R5D, PRAMEF2, PRDM14, PRKCH, PRRX1, PRSS3, PRSS36, PSMD13, PTGIR, PYROXD1, PYY, RAB11FIP1, RAB11FIP4, RAB36, RAB3IL1, RABL6, RAD51AP1, RAPGEF3, RARA, RASA3, RAVER1, RBBP8NL, RBFOX1, RECQL4, RELT, RHOJ, RNF126, RNF207, RNFT2, RPAP2, RPL8, RPN1, RPS25, RPSA2, RRM2B, RYR1, SAMD12, SARS2, SCIN, SDHA, SEC14L4, SEC61G, SEMA7A, SFXN1, SH2B2, SHISA5, SIGIRR, SIGLEC12, SIM1, SIRT3, SIRT6, SLC37A1, SLC45A4, SLC6A18, SLC9A3, SLURP1, SMARCD2, SOS2, SP140, SP140L, SPMIP6, SPTB, SRD5A2, SREBF2, SRPK1, STK17A, STXBP3, SWAP70, SWT1, TAP1, TBC1D5, TCEA2, TCOF1, THBS4, TJP2, TLE3, TMEM176A, TMEM184A, TMEM35B, TMEM82, TOP1MT, TPM1, TPO, TRAM1L1, TRAPPC9, TRIM6-TRIM34, TRIM64C, TSNARE1, TSPAN11, TTBK1, TTC22, TTLL8, TUBB8, TULP2, TYMP, ULK1, UNC13A, UNC93A, UROC1, VRK3, VSTM2B, WDR97, WT1, XYLT2, ZBTB16, ZDHHC11B, ZFP36L2, ZFTRAF1, ZNF141, ZNF425, ZNF473, ZNF517, ZNF568, ZNF708, ZNF773, ZNF99

Column: 41419_2023_5707_MOESM4_ESM.xlsx-genes_with_unique_SNP-F5-Pneo-r__CIC-2n_h-r
Caption: were shared by one or both CIC derivatives and parental cells (Fig. 7A, Supporting **Table**)  supportting table
Genes (303): ABCA10, ABHD12B, ADAMTSL2, ADGRD2, AIFM3, AIRE, ALDH7A1, ALS2CL, ALX4, ANKRD24, ANKRD33B, ANKRD36, ANKRD36C, ANKRD53, ANO1, ARHGAP33, ARL6IP4, ATRNL1, BAIAP2L2, BCAR1, BEST3, BORA, BPIFB3, BTBD17, C11orf91, C3orf80, CACNA1C, CAPG, CAPN15, CARD14, CCDC57, CCNI2, CD7, CD81, CDAN1, CDH15, CDH4, CDK11B, CELA1, CEP250, CHID1, CHRD, CHRNB2, CHST13, CIAO3, CLCN1, CLCNKB, CLEC18C, CLIC6, CNTN5, COL11A2, COL27A1, COL4A1, COL5A1, COL5A3, COL6A1, CREB3L1, CRELD2, CSNK1E, CUX1, CUX2, CYP26C1, CYP46A1, DAZL, DCHS2, DDHD1, DDX11, DECR2, DES, DGKQ, DMBX1, DMRTA1, DNAH17, DPF1, DTYMK, EARS2, ECHDC3, EDAR, ELFN1, EMC8, EN2, EPDR1, F7, FADS3, FAM221A, FANK1, FBLIM1, FBN2, FBN3, FCGBP, FCGR3B, FES, FLG, FLT3LG, FOXA2, FOXD4, FRG1, FRG2C, FSCN1, GABBR2, GATA5, GDF7, GNA15, GNS, GP5, GRAMD1A, GRID2IP, GRM4, GRWD1, GUCY2D, GYS1, HACD1, HBM, HINT1, HLA-A, HLA-C, HLA-DRB1, HNRNPA1L2, HOXB8, IL17RA, IL33, IL6R, ILF3, INPP5D, INPPL1, INSIG2, INTS15, IPO8, IQANK1, IRS2, ITGA11, KCNJ12, KHSRP, KIF26B, KIR2DL3, KMT2D, KRTAP4-1, LAIR1, LAMC3, LAMP3, LASP1, LCMT1, LCN1, LGR4, LILRA6, LIN7C, LMO4, LRRC37A, LRWD1, MADD, MAGEC3, MAMSTR, MAN2A1, MAP3K6, MAPK13, MAPT, MCRS1, MEGF8, MICALL2, MLXIP, MMP27, MROH1, MROH5, MRPL23, MTHFR, MTRF1L, MUC19, MUC2, MUC20, MUC3A, MUC4, MUC5B, MUC6, MVK, NDUFB4, NFAM1, NOTCH3, NOVA2, NPHP4, NPRL3, NUDT22, OBSL1, OR51B6, OSBPL2, OSBPL5, OTOF, OVCH2, P2RY1, PAK6, PAPPA2, PARP12, PAX8, PCNT, PCNX2, PCYT1A, PDE3A, PFKL, PIM1, PITRM1, PKP1, PKP3, PLEC, PLEKHA6, PODNL1, POLR1D, POR, POU3F2, PRAMEF2, PRMT3, PRSS33, PRSS55, PSPH, PTGDS, PTPRJ, QRICH2, RAB11FIP3, RAD52, RAPGEF3, RAPSN, RASA3, RCN1, REC8, RELT, RGPD4, RHBDF2, RHCE, RIMBP3, ROCK2, RPS11, RPS9, SACK1E, SCN2A, SCNN1D, SCUBE2, SDSL, SGSH, SHANK1, SHISA8, SKOR2, SLC12A7, SLC16A2, SLC38A10, SLC39A4, SLC4A3, SLC6A7, SMIM24, SMKR1, SNED1, SOHLH1, SORD, SPATA2L, SPATA6, SPIB, SPON2, SRCIN1, STOML1, STX8, SYN2, SYNE4, SYT8, TAFA1, TARBP1, TBC1D14, TBCD, TCF15, TDRD9, TEKTL1, TK1, TLNRD1, TMC8, TMEM184A, TMEM220, TMEM270, TMEM63B, TNRC18, TNXB, TRIM17, TRIM54, TRIM7, TRPM2, TRPV6, TSPEAR, TTYH1, UBN1, UNC13D, UNC93A, UPK3B, UQCRFS1, USP42, VARS2, VAV2, VCX3A, VRK3, VSIG10, WDR86, ZC3H3, ZC3H7B, ZFP28, ZMYM6, ZNF214, ZNF624, ZNF626, ZNF707

Column: 41419_2023_5707_MOESM4_ESM.xlsx-134_EMT_genes-WT1
Caption: were shared by one or both CIC derivatives and parental cells (Fig. 7A, Supporting **Table**)  supportting table
Genes (114): ABCB1, ACVR1, ALK, ALX4, ANPEP, ARRB1, AXIN1, AXIN2, BATF2, C5AR1, CAMK1D, CCL3, CCND1, CCR7, CDKN1A, CDKN2A, COL8A2, CREBBP, CRIM1, CRK, CSPG4, CUL4A, CUX1, DAB2IP, DDR1, DKK3, EML4, EPHA2, EPHB2, ERN1, ESRRB, ETS2, EXOC4, EXOC7, FASN, FERMT1, FERMT2, FN1, FOSL1, FOXM1, FSCN2, GEMIN2, GLI2, GRN, HDAC4, HDAC5, HDAC9, HOOK1, IGFBP7, IL27, IRS2, ITGA3, ITGB4, ITGB6, JAG2, KCNH1, KL, L1CAM, LAMA5, LATS1, LMNA, LRRFIP1, MAP3K7, MAP4K4, MAPK14, MARVELD3, MICA, MICAL2, MMP11, MMP14, MTOR, MUC16, MUC2, MUC4, NFKB1, NFKBIA, NOTCH3, NOTCH4, NRP2, PADI4, PARP1, PDGFRB, PIK3R3, PITPNM1, PLXND1, PSME3, PTP4A3, RBFOX3, REPIN1, RGCC, RNH1, ROS1, SATB1, SEMA7A, SMAD3, SQSTM1, STAT5A, STAT5B, TACC3, TGFBR3, TGM2, TJP1, TMPRSS4, TNS1, TNXB, TP73, TPBG, TRAP1, TRIM62, TRPS1, UHRF1, VGLL4, VWCE, WNT5B
